Paper: PMC12022261
Gene lists read by software from the paper's tables and supplementary files (Rummagene). Names were converted to human gene symbols, whatever the organism studied; row order is not kept.

Column: 41419_2025_7665_MOESM1_ESM.pdf-7-Unnamed_0
Genes (8): CDC42, PAK1, RAC2, RAC3, SNAI1, TWIST1, ZEB1, ZEB2
